Paper: PMC11232497
Source: Rummagene, which extracts columns of genes from supplementary tables. Genes are given as human symbols even where the study used another organism, and not in the table's order.

Column: v319.xml-Table_3-Unnamed_1
Genes (32): AOC1, ATP6V1G2, B3GNT3, BCAN, BMP10, CFP, CHGA, CRHBP, CTRC, CXCL3, CYP17A1, ELOVL3, EREG, ESR1, FGFR2, GALNT9, GPR84, IL31RA, KCNG2, KCNK3, KIRREL3, KLK14, MARS2, MPZ, PKLR, RAB33A, SLC22A1, SLC22A16, SLC5A4, STAR, SULT1A2, ZNF23
